Paper: PMC8075585
Source: Rummagene, which extracts columns of genes from supplementary tables. Genes are given as human symbols even where the study used another organism, and not in the table's order.

Column: elife-67740-fig2-data4.xlsx-Sheet2-Unnamed_7
Caption: Neonatal exposure lung histology
Genes (7): C2, C3, C4A, C5, C6, C7, SLC10A4
